Paper: PMC8381510
Source: Rummagene, which extracts columns of genes from supplementary tables. Genes are given as human symbols even where the study used another organism, and not in the table's order.

Column: 13040_2021_273_MOESM12_ESM.xls-Hoja1-Gene_Expression
Caption: features positively and negatively associated with each subtype to construct gene expression (Suppl. Table **2**)  Additional file 12: Suppl Table 2. Medium position of centroids and medium standard deviation for each gene in the gene expression-based panels
Genes (15): ARPC1B BCAN CTSC DYRK3 EGFR FGFR3 GAL3ST1 GNAI1 GPR17 NPC2 OLIG2 SLC1A1 TRIP6 VAV3 ZNF217
